Paper: PMC5190099
Source: Rummagene, which extracts columns of genes from supplementary tables. Genes are given as human symbols even where the study used another organism, and not in the table's order.

Column: oncotarget-07-44322-s002.docx-0-Gene
Caption: in 29 cases (53%). In total, 60 tumor-specific mutations and 29 CNVs were detected (**Supplementary Table 2**)
Genes (27): AKT1 ALK APC ATM BRAF CDH1 CDKN2A CSF1R EGFR ERBB2 ERBB4 FGFR1 FGFR3 GNA11 GNAS HNF1A JAK3 KRAS MET NRAS PIK3CA PTEN RB1 SMAD4 STK11 TP53 VHL
